Paper: PMC10624691
Source: Rummagene, which extracts columns of genes from supplementary tables. Genes are given as human symbols even where the study used another organism, and not in the table's order.

Column: 41422_2023_859_MOESM9_ESM.xlsx-Sheet1-gene
Caption: Supplementary information, Table S1
Genes (57): HSPD1, DNAJA4, DNAJC12, SEC63, DNAJC10, HSPB2, HSPB3, DNAJB4, TCP1, MKKS, DNAJC2, DNAJB12, DNAJC8, DNAJC9, HSPB7, DNAJB5, CRYAB, OFD1, CCT5, GAK, HSPB1, HSPA4, DNAJA2, DNAJC4, DNAJC1, HSPA2, DNAJC5, HSPA8, CCT7, DNAJB9, HSPB8, HSPA12B, DNAJB11, DNAJB7, CCT4, CCT6A, DNAJA3, DNAJC7, CCT8, HSPA1A, DNAJC5B, DNAJA1, HYOU1, HSPA12A, CCT6B, DNAJB6, CCT2, HSPE1, HSPA1L, HSPA5, DNAJB1, DNAJB8, CCT3, DNAJC6, HSPA14, CRYAA, DNAJC11
